Paper: PMC13598233
Gene lists read by software from the paper's tables and supplementary files (Rummagene). Names were converted to human gene symbols, whatever the organism studied; row order is not kept.

Column: pnas.2608168123.sd01.xlsx-DESeq2_Selected_Genes-GeneID; pnas.2608168123.sd01.xlsx-DESeq2_Selected_Genes-gene_symbol
Genes (24): DCP2, DXO, NUDT1, NUDT10, NUDT11, NUDT12, NUDT13, NUDT14, NUDT15, NUDT16, NUDT16L1, NUDT18, NUDT19, NUDT2, NUDT21, NUDT22, NUDT3, NUDT4, NUDT5, NUDT6, NUDT7, NUDT8, NUDT9, RLIG1
